Gene lists read by software from the paper's tables and supplementary files (Rummagene). Names were converted to human gene symbols, whatever the organism studied; row order is not kept.

Genes (2346): AARS2 ABCA2 ABCA3 ABCA4 ABCA5 ABCA7 ABCB9 ABCC3 ABCC5 ABCG1 ABHD11 ABHD17C ABHD2 ABHD3 ABHD5 ABTB1 ACACA ACACB ACAP3 ACCS ACIN1 ACOT9 ACP3 ACP6 ACSL1 ACSL3 ACSL4 ACTN1 ACTR3C ADAM17 ADAM19 ADAM22 ADAM8 ADAMTS13 ADAMTS15 ADAMTS17 ADAMTS9 ADAMTSL1 ADAMTSL4 ADAT2 ADCY5 ADCY6 ADGRA3 ADGRB2 ADGRE2 ADGRE5 ADGRF1 ADGRF3 ADGRF5 ADGRG3 ADGRG6 ADGRL1 ADGRV1 ADM ADPGK ADPRH AEBP1 AFF2 AGO4 AGPAT2 AGRN AGTPBP1 AHCTF1 AHDC1 AHI1 AHNAK AIF1 AKAP1 AKAP12 AKAP17A AKAP6 AKAP8L AKAP9 AKIRIN2 ALDH1A2 ALDH1A3 ALDOA ALOX15B ALOX5 ALOX5AP ALPK1 ALPK2 ALPK3 ALS2CL AMIGO2 AMN1 AMPD2 AMPD3 AMY2B ANKAR ANKHD1 ANKLE2 ANKRD10 ANKRD11 ANKRD13A ANKRD18A ANKRD26 ANKRD37 ANKRD9 ANKZF1 ANO8 ANO9 ANTXR1 ANXA11 ANXA2 ANXA3 AOPEP AP1G2 AP1S3 APAF1 APBA1 APBB1IP APBB3 APC APH1B APMAP APOBEC3A APOBR APOL1 AQP6 AQP9 ARAP1 AREL1 ARGLU1 ARHGAP18 ARHGAP19 ARHGAP25 ARHGAP26 ARHGAP33 ARHGAP39 ARHGAP6 ARHGAP8 ARHGAP9 ARHGEF11 ARHGEF16 ARHGEF2 ARHGEF38 ARHGEF40 ARID3A ARID4A ARID4B ARK2C ARL10 ARL11 ARL6IP6 ARMC7 ARMC9 ARMCX2 ARMCX4 ARNT2 ARRB2 ARRDC4 ARSG ARSJ ASAP1 ASPH ASPNAT ASTN2 ASXL1 ASXL3 ATAD2B ATAD3B ATAT1 ATF6B ATG16L2 ATG2A ATG4B ATG7 ATOH8 ATP10D ATP11A ATP2B1 ATP2C2 ATP6AP2 ATP6V0A2 ATP6V0A4 ATP6V0B ATP6V0C ATP6V0D2 ATP6V1C2 ATP6V1G3 ATP8B4 ATP9A ATP9B ATRX ATXN7 ATXN7L2 AVIL AXL B2M B3GNT5 B4GALNT2 B4GALT5 BACE2 BAHCC1 BAIAP2L1 BAIAP3 BAMBI BANK1 BANP BARX2 BASP1 BAZ1A BAZ2B BBS1 BCAM BCAS4 BCL11A BCL2A1 BCL3 BCL6 BCO2 BDKRB2 BDP1 BEST1 BGN BHLHE41 BICRA BID BIN3 BLNK BLTP1 BMP1 BMP2 BMP6 BMP7 BMPR1A BNIP2 BOD1L1 BORCS8 BRD8 BRICD5 BRWD1 BRWD3 BSND BTAF1 BTBD19 BTG2 BTN2A1 C16orf54 C17orf107 C18orf32 C19orf38 C1QA C1QB C1QC C1QTNF6 C1RL C1orf116 C1orf159 C1orf162 C1orf226 C1orf54 C2CD2 C2CD3 C3AR1 C3orf52 C3orf62 C5AR1 C5AR2 C6orf132 C9orf72 CA8 CABIN1 CABLES2 CACNA1D CACNB2 CACNB3 CADM1 CAMK1D CAMKK1 CAND2 CAPN10 CAPN12 CAPN13 CAPN2 CAPN6 CAPS CARD16 CARMIL1 CARS1 CARS2 CASP4 CASR CASS4 CASZ1 CATSPERG CBARP CBFA2T3 CBLN3 CCBE1 CCDC134 CCDC14 CCDC142 CCDC157 CCDC17 CCDC171 CCDC191 CCDC30 CCDC34 CCDC40 CCDC57 CCDC8 CCDC9 CCDC9B CCHCR1 CCL28 CCN1 CCN2 CCNDBP1 CCNH CCNL1 CCNL2 CCPG1 CCSER1 CD14 CD163L1 CD22 CD24 CD276 CD300A CD300LB CD302 CD37 CD46 CD53 CD55 CD81 CD82 CD9 CD93 CDA CDC42BPG CDC42EP1 CDC42SE1 CDC50B CDCP1 CDH1 CDH3 CDK11B CDK5RAP3 CDKN2D CDS1 CEACAM4 CEBPB CEBPD CECR2 CELSR2 CENATAC CENPT CEP112 CEP152 CEP164 CEP170 CEP72 CEP85 CEP95 CERCAM CERS5 CFAP119 CFAP221 CFAP251 CFAP263 CFAP43 CFAP44 CFAP70 CFD CFH CFP CGN CHD1 CHD2 CHD4 CHD6 CHD7 CHD8 CHFR CHKA CHN2 CHRNE CHST14 CHST15 CHST2 CHSY1 CHTF18 CHTOP CIMAP1B CIT CITED4 CKAP4 CKMT2 CLASRP CLCF1 CLCNKA CLCNKB CLDN1 CLDN16 CLDN19 CLDN3 CLDN4 CLDN7 CLDN8 CLEC12A CLEC7A CLIP1 CLIP2 CLIP3 CLK2 CLK3 CLK4 CLN8 CLNK CLSTN2 CLTCL1 CMPK2 CMTM6 CNKSR1 CNN2 CNOT12 CNOT3 CNPY3 CNTNAP1 CNTNAP3 CNTROB COBLL1 COL12A1 COL18A1 COL23A1 COL26A1 COL27A1 COL4A1 COL4A2 COL4A3 COL4A4 COL4A5 COL6A1 COL6A2 COL7A1 COL8A1 COL9A2 COLGALT1 COP1 COQ2 CORO2B CORO7 COX19 CPAMD8 CPAP CPD CPE CPLANE1 CPNE1 CPNE5 CPSF7 CPVL CPXM2 CR1 CRACR2B CREB5 CREBBP CREBZF CREM CRIM1 CRISPLD2 CROCC CRYBG3 CSAD CSF1R CSF2RA CSF2RB CSF3R CSGALNACT2 CSNK1D CSPG4 CSRNP1 CTBP2 CTC1 CTSS CX3CL1 CXCL12 CXCL16 CXCL8 CXCR1 CXCR2 CXCR4 CYB5R4 CYBB CYBC1 CYP1B1 CYP3A5 CYRIA CYRIB CYTH2 DAAM1 DAAM2 DAPK1 DAPK2 DAPP1 DBF4B DBN1 DBNL DCAF8 DCDC1 DCDC2 DCLK1 DCLK2 DCLRE1C DCPS DDIT4L DDR1 DDX11 DDX17 DDX27 DDX31 DDX39B DDX5 DDX60L DEFB1 DEGS2 DENND2A DENND2B DENND3 DENND5A DENND6B DEPDC5 DGAT2 DGCR2 DGKD DGKI DGLUCY DHPS DHRS13 DHRS7 DHX15 DHX16 DHX34 DIABLO DICER1 DIDO1 DIP2B DIPK2A DIS3L2 DLG5 DLL1 DMAP1 DMD DMKN DMRT2 DMTF1 DNAAF1 DNAAF9 DNAH1 DNAH5 DNAH6 DNAH7 DNAI7 DNASE1 DNASE2 DNHD1 DNM1 DNMT3A DNMT3B DOCK1 DOCK11 DOCK2 DOCK3 DOCK4 DOCK5 DOCK8 DOK1 DOK3 DOT1L DPEP2 DPH6 DPH7 DPY19L2 DPY19L3 DPYD DRC11 DSC2 DSCAML1 DSG2 DSP DST DTNA DTNB DTX2 DTX3 DUSP1 DUSP6 DUSP8 DXO DYNC2I1 DYRK1A DYSF DZANK1 DZIP1L E4F1 EBF4 EBLN2 EDA2R EDIL3 EDN1 EEPD1 EFCAB12 EFCAB13 EFHC1 EFNA5 EGF EGFR EGLN2 EGR1 EGR3 EHF EHMT1 EIF2AK3 EIF4A3 EIF4G3 ELF1 ELF2 ELF3 ELF4 ELL ELMO1 ELOVL7 EME2 EML6 EMP1 ENGASE ENTPD1 ENTREP1 EP400 EPB41L2 EPB41L4B EPCIP EPHA2 EPHB3 EPHB6 EPN2 EPOR EPS8L1 ERBB4 ERC1 ERC2 ERCC5 ERCC6 ERICH1 ERMP1 ERO1A ERP27 ERV3-1 ERVK3-1 ESRP1 ETS2 EVC EVC2 EVI2B EVPL EXD2 EXD3 EXOSC7 EXT1 EXTL3 EZH1 FAAH FAAH2 FADS1 FADS3 FAIM FAM110B FAM120B FAM131A FAM135B FAM13C FAM171A1 FAM174B FAM184A FAM193A FAM193B FAM229A FAM234B FAM53C FAM76B FAM81A FANCD2 FANCG FAR1 FAR2 FBLIM1 FBN3 FBXL19 FBXL2 FBXO2 FBXO33 FBXO38 FBXO42 FCER1G FCGBP FCGR2A FCHSD2 FCN1 FES FGD2 FGD3 FGF13 FGF2 FGF9 FGFR2 FGFR3 FGL2 FGR FHDC1 FHIP1B FHL3 FHOD3 FIBIN FILIP1L FLCN FLNB FMN1 FMNL1 FMNL2 FNDC3B FOS FOSL2 FOXI1 FOXI2 FOXJ1 FOXP1 FOXQ1 FPR1 FRAS1 FRAT1 FRAT2 FREM1 FRMD4A FRY FSTL3 FUS FXYD2 FYB2 FZD6 FZD7 FZR1 G0S2 GAB2 GABBR1 GABPB2 GADD45G GALNS GALNT16 GALNT17 GALNT3 GANC GARNL3 GAS6 GAS7 GBP2 GCA GCGR GEM GET4 GFRA1 GGA1 GGA3 GGT7 GGTA1 GIGYF1 GIT2 GLIPR2 GLIS3 GLT1D1 GLUL GMFG GMIP GNAZ GNB4 GNG5 GOLGA8B GON4L GP2 GPATCH2L GPC1 GPCPD1 GPD2 GPNMB GPR107 GPR141 GPRC5A GPRC5B GPRIN2 GPSM1 GPSM2 GPSM3 GRAMD1A GRAMD4 GRB14 GRHL2 GRIK5 GRIP1 GRIP2 GRIPAP1 GSAP GSE1 GTF2IRD1 GTF2IRD2 GTF2IRD2B GTPBP1 GTPBP2 GUCA1B GZF1 H2BC18 H3-3A H3-3B HAGHL HAL HAVCR1 HBEGF HCK HCLS1 HCN3 HDAC5 HDAC7 HDAC8 HDAC9 HECTD2 HECTD4 HELZ2 HEMK1 HERC2 HES4 HEXD HFE HGSNAT HHAT HIF1A HIP1 HIVEP1 HK2 HK3 HLA-A HLA-B HLA-C HLA-DMB HLA-E HLX HMCN1 HMGB2 HNRNPA2B1 HNRNPA3 HNRNPH1 HNRNPH3 HOXB3 HOXB4 HOXB5 HOXB6 HOXB9 HOXC9 HOXD10 HOXD9 HRH2 HS6ST3 HSF4 HSH2D HSPB7 HUNK HVCN1 HYDIN ICA1 ICAM1 ICAM3 IDUA IER2 IER3 IFI30 IFI6 IFIT2 IFIT3 IFITM2 IFITM3 IFNAR2 IFNGR1 IFNGR2 IFRD1 IFT122 IFT140 IFT172 IFT80 IFT81 IGFBP2 IGFBP3 IGHMBP2 IGSF6 IGSF8 IKBIP IL15 IL17RA IL18 IL18BP IL18R1 IL18RAP IL1R2 IL1RAP ILDR1 IMPDH1 INAFM2 ING5 INO80E INPP5B INPP5E INSYN1 INTS11 INTS3 IQGAP1 IRAG1 IRAK3 IRF1 IRF3 IRF7 IRF8 IRF9 IRS1 IRS2 IRX1 IRX2 IRX3 ISG15 ISYNA1 ITFG2 ITGA2 ITGA3 ITGAM ITGAV ITGAX ITGB3 ITGB4 ITGB8 ITIH5 ITPR1 ITPR2 ITPR3 ITPRIP ITPRIPL2 IVNS1ABP JADE3 JAG1 JAK2 JAML JARID2 JDP2 JMJD1C JMJD6 JMJD7-PLA2G4B JOSD1 JPH2 JRKL JUNB KANK2 KANSL1 KAT2A KATNBL1 KATNIP KAZN KBTBD2 KCNC4 KCNE1 KCNIP2 KCNIP3 KCNJ1 KCNJ10 KCNJ2 KCNJ5 KCNK1 KCNMA1 KCNQ1 KCNS3 KCP KCTD1 KCTD12 KCTD13 KCTD16 KDM3A KDM4B KDM4C KDM5A KDM5B KDM6B KDM7A KHDC4 KHNYN KIAA0040 KIAA0232 KIAA0513 KIAA0753 KIAA0825 KIAA1217 KIAA1328 KIAA1614 KIDINS220 KIF12 KIF13A KIF23 KIF26B KIF27 KIF3A KIFC2 KIFC3 KIRREL1 KIT KITLG KLC1 KLC3 KLF2 KLF5 KLF6 KLHL14 KLHL2 KLHL29 KLHL3 KLK1 KLKB1 KLLN KMT2B KMT2C KMT2D KNDC1 KNG1 KNTC1 KRABD3 KRT7 KRT80 KRTCAP3 KSR1 L3MBTL1 LAMA2 LAMA3 LAMA4 LAMA5 LAMB1 LAMC2 LAPTM5 LAT2 LBR LCAT LCN12 LCP1 LCP2 LENG8 LHFPL2 LILRA2 LILRA5 LILRB3 LIMK2 LIPH LITAF LMBR1L LMNB1 LMNTD2 LMO7 LMTK1 LMTK3 LNPEP LNX1 LONRF1 LONRF2 LOXL1 LOXL2 LOXL4 LPAR2 LPCAT1 LPCAT2 LPIN3 LPL LRCH4 LRFN1 LRFN4 LRP1 LRRC24 LRRC25 LRRC49 LRRC56 LRRFIP1 LRRFIP2 LRRK1 LRRK2 LRRN2 LRRN4 LRSAM1 LSP1 LST1 LTB4R LTBP2 LTBP3 LTF LUC7L LUC7L2 LUC7L3 LURAP1 LYN LYSMD4 LYST LYZ MACC1 MACROD2 MACROH2A1 MAFB MAFF MAFK MAGI1 MAL MAL2 MAMDC2 MAMDC4 MAML3 MAMLD1 MAN2A2 MAN2C1 MANBA MANSC1 MAP2 MAP2K6 MAP3K1 MAP3K14 MAP3K20 MAP3K3 MAP3K7CL MAP3K8 MAP4K3 MAP4K4 MAP7D1 MAPK13 MAPK15 MAPK4 MAPK8IP3 MAPKBP1 MAPRE3 MARCHF1 MARCKS MARCKSL1 MARK2 MARK3 MARVELD1 MARVELD2 MATCAP1 MATR3 MBD5 MBD6 MBOAT1 MBOAT7 MCAM MCL1 MCOLN1 MCOLN3 MCTP1 MCTP2 MDK MDM4 MDN1 ME3 MEAK7 MECOM MED12 MED13L MED17 MED26 MED28 MEF2C MEFV MEGF6 MEGF8 MEGF9 MELTF MERTK METRNL METTL22 METTL25B METTL6 MEX3A MFSD11 MGRN1 MIB2 MICAL3 MIDEAS MIEF2 MINDY1 MIPOL1 MKNK1 MLH3 MLPH MMP14 MMP25 MMP7 MNDA MNMIP1 MOB3C MOCOS MOK MON2 MPEG1 MPP2 MPP3 MPPE1 MPPED2 MPZ MPZL1 MPZL3 MR1 MRAS MRC1 MRC2 MREG MRNIP MROH1 MROH6 MRPL38 MRPL46 MRPS25 MRPS6 MRTFA MS4A1 MS4A4A MS4A6A MS4A7 MSANTD2 MSH5 MSL1 MSL3 MSR1 MTA1 MTARC1 MTCL1 MTCL2 MTG1 MTHFD1L MTMR3 MTR MUC1 MUC20 MUS81 MX1 MX2 MXD1 MXD3 MXRA5 MYADM MYC MYEF2 MYH14 MYH3 MYO10 MYO19 MYO1B MYO1C MYO1D MYO1E MYO1F MYO3B MYO5A MYO5C MYO9A MYO9B MYOF MYOM1 MYRF MZF1 N4BP2L2 N4BP3 NAA16 NAA25 NAALADL2 NABP1 NACAD NADK NADSYN1 NAGK NAMPT NAPB NARF NASP NAT14 NAV2 NBEA NBEAL2 NBL1 NBPF11 NBPF12 NBPF14 NCF2 NCF4 NCKAP5L NCOR2 NDE1 NDEL1 NDN NDOR1 NDUFA11 NDUFA13 NEB NECAB1 NECTIN2 NEIL1 NEK1 NEK3 NEK8 NELL1 NEMF NEURL3 NFAM1 NFAT5 NFATC4 NFE2 NFE2L2 NFIL3 NFKB1 NFKB2 NFKBIA NFKBID NFKBIE NFKBIZ NFXL1 NFYA NHS NHSL2 NIBAN1 NIBAN2 NIN NIPAL3 NIPBL NLGN2 NLRP12 NLRP6 NOD2 NOS1AP NOTCH1 NOTCH2 NOTCH3 NOXA1 NPAS2 NPEPL1 NPHP1 NPHP4 NPNT NPR1 NPTXR NR3C2 NR4A2 NR4A3 NR6A1 NRBP2 NRCAM NRDC NRDE2 NSD2 NSMAF NSUN6 NSUN7 NT5DC3 NTN1 NTRK2 NTRK3 NUAK1 NUAK2 NUMBL NUP153 NUP160 NUP214 NUP85 NUP88 NUP98 NXF1 NXN NYNRIN OAS3 OBSCN OBSL1 OCLN OGFR OGFRL1 OGT OLR1 OPHN1 ORAI2 OSBPL2 OSBPL3 OSCAR OSM OTUD4 OXR1 P2RX1 P2RY13 P3H2 P4HTM PABPC1L PABPN1 PACRG PACRGL PADI2 PAK3 PAM16 PAN2 PAN3 PAPLN PAPPA2 PAQR8 PARD3B PARP14 PAX2 PAX8 PAXBP1 PBX2 PCDH9 PCDHB5 PCDHGA10 PCDHGA5 PCDHGA6 PCDHGA7 PCDHGA9 PCDHGB6 PCGF3 PCNX1 PCNX4 PDCD11 PDE1A PDE1C PDE4A PDE4B PDE5A PDE7B PDE9A PDGFA PDK1 PDLIM7 PEAK3 PEG3 PELI1 PER1 PERP PFKFB3 PFKFB4 PFKP PGAP4 PGD PGGHG PGS1 PHACTR1 PHC1 PHC2 PHF1 PHF12 PHF2 PHF20 PHF20L1 PHF21A PHIP PHKA2 PHLDB1 PHLPP1 PHOSPHO1 PHTF1 PHYKPL PIDD1 PIGA PIGG PIGL PIGQ PILRA PILRB PIP4P2 PISD PITPNM3 PIWIL4 PKD1 PKHD1 PKN2 PLA2G4C PLA2G4F PLA2G6 PLA2R1 PLAG1 PLAGL1 PLAU PLAUR PLBD1 PLCB4 PLCD3 PLCG2 PLD4 PLEC PLEK PLEK2 PLEKHA4 PLEKHG3 PLEKHG5 PLEKHG6 PLEKHH1 PLEKHH2 PLEKHO2 PLIN4 PLIN5 PLK3 PLLP PLOD2 PLP2 PLPPR2 PLSCR1 PLXNA1 PLXNA2 PLXNA3 PLXNB1 PLXNC1 PMEPA1 PML PNISR PNKP PNN PNPLA2 PNPLA7 PODXL2 POFUT2 POGLUT2 POGZ POLD1 POLH POLM POMT2 POU2AF3 POU6F1 PPCDC PPFIBP1 PPL PPP1R12A PPP1R12B PPP1R13L PPP1R15A PPP1R18 PPP1R9A PPP1R9B PPP2R3B PPP2R5A PPP4R1 PPT1 PRAM1 PRDM11 PRDM16 PRDM2 PRDM8 PRELID2 PREX1 PRKAR2B PRKCB PRKCD PRKD1 PRKD2 PRKDC PRKG1 PRKX PRMT2IP PROCA1 PROM1 PROM2 PROSER2 PROSER3 PRPF3 PRPF39 PRPF40B PRPS2 PRSS16 PSD3 PSEN1 PSPC1 PSTPIP2 PTAFR PTBP2 PTGER3 PTGES PTGFRN PTGS1 PTGS2 PTK7 PTP4A3 PTPRE PTPRF PTPRJ PTPRO PTPRU PVR PWWP2B PXDN PXK PYCARD PYGL QPCT QPCTL QRICH2 QSOX1 QTGAL RAB11FIP1 RAB31 RAB3D RAB6B RABL2A RACGAP1 RAD52 RAI1 RAI2 RALGAPA1 RALGAPB RALGPS1 RALGPS2 RAP1GAP RAP1GAP2 RAP2C RAPGEF2 RAPGEFL1 RASGEF1A RASGEF1B RASL11B RASSF2 RASSF3 RASSF4 RBM12B RBM19 RBM25 RBM33 RBM39 RBM4 RBM4B RBM5 RBM6 RBPMS RCAN2 RCE1 RCN1 RCN2 RCN3 RCOR1 RDH13 RECQL5 RELB RELL1 RELN RELT RFX2 RGL2 RGL3 RGS16 RGS18 RGS19 RGS2 RGS6 RHBDF1 RHBDF2 RHBG RHCG RHEX RHOBTB3 RHOG RHPN1 RIC1 RIC3 RIGI RILPL1 RILPL2 RIMBP2 RIMKLB RIN3 RIPK2 RIPOR2 RIPOR3 RNASE6 RNASET2 RNF122 RNF144B RNF145 RNF149 RNF207 RNF212 RNF217 RNF227 RNF24 RNPC3 ROCK1 RP1 RP2 RPAIN RPGR RPS17 RPS6KA5 RRAD RRP12 RSAD2 RSBN1L RSKR RSRC2 RSRP1 RTL5 RTN2 RTN3 RTN4 RUBCN RUFY3 RYK S100A11 S100A13 S100A14 S100A2 S100A6 S100A8 S100A9 SAFB SAMD12 SAMD4A SAMD9L SAMSN1 SAP30 SAPCD2 SAT1 SBNO2 SCAF11 SCAI SCAMP4 SCARF1 SCARF2 SCGN SCIMP SCIN SCLT1 SCML1 SCN1B SCN2A SCNN1A SCNN1D SCRIB SCRN1 SCUBE3 SDC2 SDC3 SDCBP SDCBP2 SEC14L1 SEC31B SEC61A2 SECTM1 SELL SEMA3C SEMA3F SEMA4A SEMA4B SEMA4D SEMA6D SEPTIN8 SERINC3 SERPINB1 SERPINB8 SERPING1 SETD1B SETD4 SETD5 SETDB1 SETX SFRP1 SFSWAP SGIP1 SGMS1 SGPP2 SGSH SGSM1 SGSM2 SH2B2 SH2D3A SH3BP4 SH3GLB2 SH3RF3 SHB SHCBP1 SHPRH SHROOM1 SHROOM2 SHROOM3 SIAH1 SIGLEC1 SIGLEC10 SIGLEC14 SIGLEC9 SIM1 SIM2 SIN3B SIPA1L2 SIRPB1 SIRPB2 SIRT7 SLA SLC11A1 SLC11A2 SLC12A1 SLC12A4 SLC12A8 SLC15A2 SLC15A3 SLC15A4 SLC16A3 SLC16A5 SLC16A7 SLC18B1 SLC19A1 SLC19A3 SLC20A2 SLC22A15 SLC22A3 SLC23A2 SLC25A12 SLC25A27 SLC25A29 SLC26A7 SLC29A1 SLC29A2 SLC34A2 SLC35E3 SLC36A4 SLC37A1 SLC37A2 SLC37A3 SLC44A2 SLC45A4 SLC49A3 SLC49A4 SLC4A1 SLC4A11 SLC4A3 SLC4A9 SLC5A3 SLC60A1 SLC60A2 SLC66A1 SLC6A16 SLC6A6 SLC71A2 SLC75A1 SLC7A1 SLC8A1 SLC8B1 SLC9A1 SLC9A7 SLC9A8 SLC9A9 SLCO3A1 SLCO4A1 SLITRK4 SMAGP SMAP2 SMARCD3 SMCHD1 SMG1 SMIM5 SMIM8 SMURF1 SNAP25 SNAPC4 SNN SNRK SNRNP35 SNRNP70 SNTB1 SOAT1 SOCS3 SORL1 SOX4 SOX9 SP110 SPACA6 SPATA6 SPATA6L SPDYA SPEN SPG11 SPG7 SPI1 SPICE1 SPIDR SPIN3 SPINT1 SPINT2 SPIRE2 SPON1 SPPL2B SPTBN2 SPTLC2 SRCAP SREBF2 SREK1 SRGAP2 SRGAP2B SRGAP2C SRGAP3 SRGN SRPK2 SRRM2 SRSF4 SRSF5 SSBP2 SSH2 SSH3 SSPN ST14 ST3GAL3 ST3GAL4 ST3GAL6 ST6GALNAC3 ST7L STAB1 STAC STAC2 STAG1 STAP1 STAT1 STAT2 STAT6 STK11IP STK17B STK36 STOX2 STRADA STUM STX10 STX11 STX4 STX6 STXBP5 SULT1B1 SULT1C4 SUN1 SUPT20H SUSD1 SUSD4 SVIL SYK SYMPK SYNE2 SYNGR1 SYNGR2 SYT13 SYT17 SYT7 SYTL4 SZT2 TACC3 TACSTD2 TAF1 TAF1A TAF1C TAF1D TAFA2 TAGLN2 TAMM41 TANC1 TANC2 TANGO2 TANK TAP1 TAPBP TBC1D12 TBC1D14 TBC1D2 TBC1D24 TBC1D4 TBC1D7 TBC1D9 TBXAS1 TCERG1 TCF3 TCIRG1 TCTN2 TEC TEKTIP1 TENM1 TENM4 TENT4A TEPSIN TES TET2 TET3 TFAP2A TFEB TFRC TGFBI TGIF1 THADA THBD THBS3 THEMIS2 THOC1 THOP1 THSD4 THSD7A TIA1 TIAM2 TIMD4 TIMP1 TIMP2 TINAGL1 TJP2 TLCD2 TLE1 TLE3 TLE4 TLK2 TLR1 TLR2 TLR4 TLR5 TLR6 TLR8 TM2D3 TM6SF1 TMC4 TMCC1 TMCC3 TMCO4 TMCO6 TMEM101 TMEM116 TMEM120B TMEM123 TMEM131 TMEM132A TMEM154 TMEM161B TMEM164 TMEM171 TMEM175 TMEM178B TMEM185A TMEM185B TMEM213 TMEM234 TMEM237 TMEM255A TMEM260 TMEM38A TMEM39A TMEM43 TMEM45B TMEM51 TMEM61 TMEM65 TMEM67 TMEM71 TMEM72 TMEM80 TMEM87A TMEM8B TMEM91 TMPRSS2 TMTC2 TMUB2 TMX3 TNC TNFAIP2 TNFAIP3 TNFRSF10B TNFRSF12A TNFRSF1B TNFSF13B TOB1 TOP3B TOP6BL TOR1B TOR4A TOX3 TP53BP1 TP53I11 TP53INP2 TPCN2 TPK1 TPM1 TPM2 TPM4 TPR TPST1 TRA2A TRAF2 TRAF3IP3 TRAFD1 TRANK1 TRAPPC14 TREM1 TRIB1 TRIB3 TRIM22 TRIM25 TRIM45 TRIO TRIOBP TRIP10 TRMT1 TRMT10B TRMT13 TRMT44 TRMT9B TRMU TRPM4 TRPM6 TRRAP TSC2 TSC22D2 TSEN2 TSGA10 TSHZ3 TSNARE1 TSPAN15 TSPOAP1 TTC14 TTC17 TTC21A TTC39A TTC7A TTC9 TTF1 TTLL3 TTLL4 TTLL7 TUBB6 TUBGCP6 TUSC3 TUT4 TUT7 TVP23C TXNIP TYK2 TYMP TYROBP TYW1 U2SURP UACA UAP1 UBAP1L UBE2L6 UBE2QL1 UBE2V1 UBR2 UBR5 UBXN11 UCHL1 UGCG UGT8 UIMC1 ULK1 UMOD UNC13D UNC5D UNC93B1 UNKL USP11 USP15 USP24 USP3 USP4 USP43 USP48 USP49 USP53 USP54 UST UTP6 UVSSA UXS1 VANGL2 VASP VAT1L VAV1 VCAM1 VCAN VEGFA VEGFC VIM VLDLR VMAC VMP1 VNN2 VPS13B VPS13C VPS13D VPS37B VPS8 VSIG10 VSIR VWA5B1 VWCE WAS WBP1 WDFY2 WDFY4 WDR19 WDR27 WDR4 WDR70 WDR73 WDR90 WDR91 WFDC2 WFIKKN1 WHRN WNK2 WNK3 WNK4 WNT5A WRAP73 WRN WSB1 WSCD1 WTIP WWP2 XKR8 XPO6 YTHDC1 ZBED5 ZBP1 ZBTB16 ZBTB34 ZBTB47 ZBTB48 ZBTB49 ZC3HAV1L ZCCHC2 ZCCHC7 ZCCHC8 ZDHHC1 ZDHHC14 ZDHHC17 ZDHHC18 ZDHHC23 ZDHHC3 ZDHHC7 ZFC3H1 ZFHX2 ZFHX3 ZFP28 ZFP36 ZFP36L1 ZFYVE16 ZGRF1 ZKSCAN7 ZMAT1 ZMIZ1 ZMIZ2 ZMYM2 ZMYND15 ZNF10 ZNF100 ZNF107 ZNF117 ZNF132 ZNF133 ZNF135 ZNF141 ZNF154 ZNF160 ZNF169 ZNF185 ZNF195 ZNF200 ZNF202 ZNF211 ZNF221 ZNF229 ZNF230 ZNF235 ZNF248 ZNF250 ZNF251 ZNF254 ZNF267 ZNF274 ZNF292 ZNF300 ZNF316 ZNF320 ZNF333 ZNF334 ZNF337 ZNF341 ZNF345 ZNF347 ZNF354B ZNF397 ZNF407 ZNF418 ZNF431 ZNF433 ZNF439 ZNF445 ZNF449 ZNF460 ZNF467 ZNF471 ZNF493 ZNF512 ZNF514 ZNF532 ZNF540 ZNF550 ZNF552 ZNF559 ZNF564 ZNF577 ZNF586 ZNF587 ZNF594 ZNF605 ZNF606 ZNF610 ZNF646 ZNF655 ZNF660 ZNF662 ZNF667 ZNF668 ZNF677 ZNF692 ZNF7 ZNF710 ZNF738 ZNF746 ZNF774 ZNF780B ZNF785 ZNF789 ZNF793 ZNF799 ZNF814 ZNF83 ZNF84 ZNF841 ZNF846 ZNF853 ZNF862 ZNF888 ZNF891 ZNFX1 ZRANB2 ZSCAN20 ZSCAN29 ZSWIM4 ZSWIM6 ZXDC ZYX
Column: PATH-259-149-s005.xlsx-Table_S3-geneName

Paper: PMC10107692 (part 2 of 2)
